Source: Rummagene, which extracts columns of genes from supplementary tables. Genes are given as human symbols even where the study used another organism, and not in the table's order.

Genes (1705): CRYZ, SIKE1, MPV17L2, RPGRIP1L, KCNMA1, RNF7, MOB1A, YIPF7, CTU2, TCIM, DGUOK, STAMBPL1, MATK, COXFA4, SHKBP1, ARRDC2, BRSK1, DYNC1I1, TPH1, LARS2, GNAL, LIAS, SNX7, KCNC2, MLXIP, MIDN, PALS2, THEMIS2, ACVR1C, MRPL47, SYT1, SAAL1, ZNF711, SRMS, UEVLD, SPR, LIMD1, TGFB3, AADAT, NR3C1, YEATS2, PPM1K, TNS3, FSTL3, PLA2G7, SLC37A3, SORBS1, TIMP3, HSPB2, USP54, BMPR2, IGF2BP3, PPFIA2, AP2S1, C15orf61, DUSP10, BUD13, GLP1R, SCFD1, CHST6, EIF6, CRELD1, NF2, CIP2A, UPF2, ALDH1A3, TERF1, GRIA2, IMMP2L, COG5, SLC34A1, ZNF423, TPD52L2, GCM1, LHFPL6, CCT7, CACNB4, NABP2, RSBN1L, MMS22L, ZBTB38, RNF41, INSR, TCAIM, SEMA6B, NUP214, EGF, FBXO34, CDC34, SLC17A9, SIN3B, MTNR1B, CDH4, RPRD1A, ELL, SUCLA2, MMP16, IGF1R, MAN1A1, PGAP1, CBARP, TRAPPC2L, NAALADL2, THEMIS, SCG5, TERT, CSDE1, MGARP, RCC1L, EEF1A2, SOX4, TMEM127, BRDT, AGPAT5, AFF4, CPAMD8, ETV1, QTMAN, DST, GRB10, CCDC127, YIPF5, CORO7, AHCYL2, B3GLCT, SLC8A2, GRK6, FBXL2, CZIB, FAM32A, NUP54, IFITM10, IL17C, EDNRB, KCNQ1, SDCBP, ADAMTS5, DGKA, AGL, TMEM131L, RGS14, ADGRB1, MAP2K3, ARHGAP11B, GDF9, BBS12, PHF6, TUBA1B, TMEM62, MKNK1, CHM, MXD4, PRKAR2B, PRDM4, AZIN1, FAM8A1, CAVIN2, IL21, MIOS, CCSER1, LMBR1L, FITM2, NELL1, MAL, ZCCHC10, CKAP4, CBY2, THEM4, WDR26, KCNB1, ORC4, BEND4, SLC16A14, DUSP8, RPSA2, ENTPD6, TTC27, JUND, NRXN1, CAVIN4, PHACTR3, CACNA2D1, SOX18, APP, MTG2, CFAP263, GLOD5, NAA30, FAM161A, ZNF319, PON1, SLC1A2, ALG12, INCENP, TCEA1, CNST, EXT1, C14orf132, PDGFA, HIPK2, CRYAB, RFC1, PDE10A, PLXNA4, NUP37, LCP1, ZIC4, MED4, RMC1, SORBS2, ELP3, TMEM52B, MTMR3, EIF3H, ZBTB46, GABRA3, DBNDD1, SREBF1, KARS1, PYM1, MCPH1, FAM135B, APOA1, STX17, STAU1, KCNQ2, GAR1, PDE3B, LHX5, ZNF622, MND1, SMO, WASHC3, TBX18, NELFA, TP53RK, PLCL1, KIF4B, TECPR2, SPTBN1, KBTBD11, AP3M1, WWTR1, SEMA3A, ADAMTS3, KCNK10, TMEM11, PPP1R9A, SLAIN1, MRPL32, NDUFA12, HPRT1, MSC, BARX2, COBL, PPARA, IST1, DHRS7B, UQCC1, SDSL, CAPRIN1, SZT2, STAMBP, ANK1, IMP3, GJD2, MAGOH, FBXO3, SAMD11, SAE1, SACK1C, KCND2, GSAP, NSUN4, ZNF821, METTL14, MICAL1, OSBPL5, LRRC41, SLC11A2, ISL2, CACNG3, CFD, PHF14, MCUB, NRBP2, TMEM72, CYTH4, RFX4, MRPS5, ASNS, BAG1, GATB, FAM167B, PKIG, CAMK2D, CYTIP, DLX6, TMX4, DNAJC2, DEGS1, CIAO1, AHSG, TNNT3, H3C10, SLMAP, CXCL8, PGM2, CITED4, RBFOX1, JAGN1, NAAA, MVD, FEZ1, MTERF2, TBR1, NOB1, ZMAT3, BTBD9, BANP, TRIB1, SLC25A26, UBA52, C1GALT1, SLC6A20, FH, FMNL2, CCN5, KIRREL3, MEIS2, STAU2, SDF2, ESYT2, QPCTL, RUNDC3B, CALR3, CTNNB1, SH3GL1, IFT43, PSMA2, IRF5, PRMT3, NMUR1, EFCAB14, ANKS1B, PCNX1, METAP2, RSPH6A, PLA2G15, FAM107B, PRMT7, ADCY2, NLRC3, SHISA9, EML5, ZC3H10, TMEM45B, CBX1, SMYD5, SACM1L, TRPM5, AKIRIN2, SST, CAPN2, FYCO1, AHCTF1, FGF1, KLHL4, RAB34, CX3CR1, ZAP70, IL1RAPL2, MGST2, TAF4, PPP2R5A, AKAP11, NICOL1, ERCC6, POF1B, GNPTAB, MAP2K5, ZFYVE19, EIF3I, ABRACL, NIPSNAP1, SS18, BPIFC, FGF22, FAM181B, ZFAND3, SLC41A2, SLK, RNF4, TOX, INSC, SHCBP1, ASXL1, ZYG11B, GLCCI1, ATPAF1, CRADD, PARP16, CCR8, ABCB1, DHODH, TMEM266, VASN, POLR1F, ATP9B, SIK3, GINS3, PEX5L, GPCPD1, SHISAL2A, MYLK3, GRK4, GIMD1, MARCKSL1, AGAP1, ANO1, FIGNL1, ACTG2, RELN, RBBP8NL, LRRC1, GCLM, HNRNPH2, GYG1, TFAP2D, LCK, CTBP1, PIK3CA, SYN3, IL5, NDFIP1, ST3GAL1, LGR4, PIH1D2, DCUN1D5, MYOZ1, LDHA, CAMK1, NXPH4, APPL2, RASSF6, TRIO, CAP2, ORC3, PIWIL1, ATP6V0A4, LRBA, CCND1, JCAD, NCAPG2, BRD8, STN1, MYOD1, PIK3C2A, TCERG1, EIF4A2, CRLF1, FETUB, RBM17, CIDEC, CPEB1, MYT1L, GLRB, VTA1, BMF, COL26A1, BRINP3, NMRAL1, ATP1B3, EFNB1, CHRM5, TFDP2, FTL, PPP3CA, HEATR5A, CTTN, FAM13B, PFKP, SS18L1, TAFA1, GABRE, LRRC4C, SNX1, MTTP, CAND1, RPS21, BTBD3, XPR1, CDK17, GATA5, SYBU, SH2D1B, TMEM135, NUDT15, KIFC3, NUP153, ZFAT, ANO10, NCAPH, PRPF6, CFAP99, ARHGAP6, TCEA2, TAF3, RPL22L1, TACR1, SYNM, ADGRG6, BACH1, SIK2, PPFIA1, RBKS, PCDH10, XYLT1, NAA15, ARID5A, SBSPON, TPM4, SEC23B, POU4F3, CLDN2, DPP8, TBC1D5, THUMPD2, TRPC6, EIF4E, TGFBR3, SENP5, KIF3A, DGKB, GTF2A1, CCT4, CSMD1, TRIM2, ADAMTS15, CDH1, RUFY1, UMAD1, EIF3D, EYA4, PSMD7, HK1, EIF5A2, DEF8, TTC14, PRKD1, FADD, SNX29, EMP2, LMO2, HMBS, TBX15, CYP4A22, ATP13A4, MAP2K2, CEP162, USB1, SLC4A5, MAK16, PSMA7, OMD, STARD8, SKIL, KNG1, LYN, CPED1, DAPP1, SHLD2, LRRC31, ZP4, GABARAPL1, ARHGEF10, SNTG2, RETREG1, NAT10, DAAM2, MAPDA, MRAP2, CYP39A1, ADCK2, PPDPF, TP53BP2, KHDRBS3, DCLK2, TSSC4, GNAI1, RAD54L, MYO18B, CPNE4, ACBD6, RPP30, TATDN3, LTO1, COP1, SYNE1, TBXAS1, KCNJ5, FBXO46, SKA2, SNX22, DGKH, HAUS3, LZTS1, ZDHHC17, FRMD4A, GLO1, DHRS4, ERC2, IL13, CFAP20, TANGO6, CCDC3, DTD2, TTPAL, DTD1, FGF19, ADAT1, PLA2G12B, KCNK15, FSIP1, GRK3, DROSHA, CDH13, FBXO41, BIRC6, CDKAL1, ELMO1, SDHA, EPHX4, LRP8, GLRX5, LAMB2, ATP6V1H, GTF2E1, PARP12, BCL6, DNAH8, TNFRSF6B, ANKRD17, UQCRHL, NDRG4, PHTF2, PGM1, SDHD, AP1M1, PJVK, KCNK5, CHERP, SBF1, MTPN, KLHL24, PLBD2, TMEM108, INPP4B, NIBAN1, GYS1, OPTN, CENPP, GMPR2, GLIS1, PACC1, AFG2A, KCTD8, DNAJC19, CPE, PREX1, NCOA2, GALNS, TPCN1, SH3BP2, TNR, REPS1, NRCAM, CPA6, OPHN1, MAPK8IP2, CSRP2, RAB8A, FHIT, XCR1, ZMAT4, IGDCC4, N4BP3, STAB2, ASTN1, TECRL, GRIK1, ROM1, SNAP91, TNFAIP2, SEMA5A, RNF14, NAPA, TNIP2, MYBPC1, HSPA14, PCYT1A, LRRC34, TNS2, MSMO1, MCTP2, SNX11, KIF13A, ERMN, NUCLEOLIN, INTS14, TUBA1C, R3HDML, CDPF1, CSNK2A2, CYBB, GUCY1B1, HCFC2, DRAM1, MMP15, FOXG1, RAB3GAP1, CNTN1, SQLE, PLPP7, CP, TMEM117, SLX4IP, PLAG1, NAPEPLD, CPT2, AR, SFRP1, SFRP4, DPH6, PRR11, PLXDC2, KIF6, ZCCHC14, SH3D19, PTPRN2, ANKRD9, PRSS12, LANCL3, ARHGAP35, PPM1B, DTL, ATAD2, SBNO2, EDN1, SFMBT2, SIAH3, TSG101, NTAN1, LRRC28, ATP5F1D, TADA2B, SERINC3, KDM7A, NATD1, PAPOLB, ANKRD1, AKAP7, LTC4S, SUOX, MYCBP2, SKAP1, THBS1, LRRFIP1, B2M, ASCC2, CYBA, GRIP1, CABLES2, SYT8, SLC4A10, TAC1, USP35, TGS1, RASGRP1, SLC17A6, UQCRFS1, TULP1, MLPH, NUDCD1, MAPK14, SMARCC2, ZNF639, CHAF1A, MTPAP, TMEM184A, MAD1L1, GABRG3, ZNF395, TRAF4, C11orf52, SNTG1, TRMT10A, COLEC11, USH2A, OPA3, SYCE3, RCAN2, ERP44, ARHGAP5, MMP24, PTBP1, FAM3C, NDUFB5, ARMC10, SLC35D4, RCN2, TMEM38A, TEX12, KIN, COPB1, DPT, STX12, LRRC49, ANXA7, ATP6V1B2, GRK7, ARFRP1, GSX2, ATG14, SMPD2, FBXL7, CASTOR2, PWP1, PTPN12, PRKAG1, SGCG, RGS20, GPX7, PLOD2, NME8, CETN1, TMEM196, PTS, TAS2R7, CALCA, TRDMT1, TMTC1, FDXACB1, PMPCB, LTBP1, POFUT4, SSTR3, NR2C2, SEMA3E, ST14, UQCRQ, UBE2N, TBPL2, UBXN2B, KPNA6, NFAT5, PLEKHA5, PEX7, CNNM4, RYR3, CACNB2, MALRD1, TPBG, LRRC43, STAG3, CACYBP, EPS15L1, ETNK1, CNIH3, NRXN3, PTPRO, PAPPA2, SLC26A8, UBP1, NUDT6, RPS17, CHPT1, EML6, CSMD3, MYCT1, MIOX, GRM3, CABP7, PFDN2, VRK1, INTS3, PHIP, USE1, GRPEL1, HTR7, FBXO9, MRPS25, RABL3, EDN3, SAMD12, SRP14, ARMC9, NET1, ADGRL4, RAB19, RAB17, NETO1, EHBP1, VCL, ETFA, RNF13, SGPP2, ZC3H18, ESCO1, PENK, CTSZ, CCDC28B, OPA1, FBXO28, DIDO1, PKD2L2, ABLIM2, MED30, NTN4, GSDME, RABGAP1L, POPDC1, EPC2, ME3, NOC2L, C19orf44, SLC30A9, PDZK1IP1, SLC7A14, NOL4, RPS6KA6, CCDC141, CYP2R1, DNAJC5, TAL1, RRAS, PDE3A, ZBED4, ANKRD22, CYP7A1, GYS2, OTULINL, DLX5, MAP1LC3A, ADRB1, EYA1, B4GALT7, WDFY3, ELAPOR2, RTCB, MRPS14, COA7, IFT54, GLOD4, DNAJA3, CHRNA4, MAGI2, GNB4, SEMA3D, NEK8, CENPE, MEP1A, ARHGAP15, TNN, DENND2A, TLCD1, CELF2, STIL, PRRG3, HGF, OSBPL8, ITGB3BP, HGD, TXNRD1, MBP, TMEM168, HIVEP2, MKLN1, PSMD14, HAO1, AVEN, AOAH, PPEF2, TUBB, LAMA1, CCR9, VAT1L, MASP1, TARS3, ASPNAT, CASP6, GREB1L, USP45, DHX38, LMAN2L, JPH3, ACVR2A, UCKL1, PLIN4, CSE1L, PHYH, SEMA3C, E2F6, HSPA4, PNOC, RPA3, SHANK2, F2RL3, P2RY6, ZFHX3, SLC25A36, ZBTB44, RRN3, ALLC, TUBB1, CAMK1D, PLEKHA3, BSG, MRPL42, MTHFD2, CIB3, PRDM13, COPA, KCTD16, ZMAT5, ANKRD44, PLAU, POFUT1, IL18, MAFK, HPS5, PAX9, FHOD3, CTNNA2, WASHC4, TMEM263, MOS, TMEM60, RSL1D1, CLPTM1L, PHLPP2, ADAM9, FSHR, CNTNAP5, MAGI1, ACTL6A, ERCC4, GRXCR2, COL20A1, RNF126, ATRNL1, CFAP68, CPB2, TSLIG3B, RAB11FIP5, ARHGEF7, SLC25A38, FGF2, SYNE3, FHIP1A, LIN28B, RAC2, NOL4L, PTPRZ1, PHB1, SPRED1, MECOM, BTBD8, NHLRC2, LINS1, ABCA4, ADAMTS1, KCNJ11, COMMD2, PPP1R8, RAB5B, NEBL, DMRTB1, MRPL15, ETV4, ALDOC, COL28A1, APOC3, PIK3C2G, ADAMTS8, RPL9, RANGAP1, SLC22A31, MYOT, TPGS1, EPDR1, NUDT5, SLC2A10, CCNC, ARHGEF18, TBX20, POU3F4, LSM4, PDLIM5, PLAGL1, ARHGAP28, ZNF652, USP40, MED16, LAMA5, ZNF830, CTH, TENM4, TUBAL3, SLC27A3, CCR4, OPRK1, USP44, LHFPL5, HORMAD2, ASCC3, DIXDC1, SPP2, INTS7, CRISPLD1, IKZF1, DLAT, HTT, MRPL33, STRIP2, NOTO, RFC4, GTF3C3, TLL2, TNPO3, TM4SF4, IGF1, MRPL23, EML3, FBXO7, ADAMTS18, ECHDC3, MCU, BATF3, SH3BP4, ANK2, PDGFRA, GPR160, ATF3, SNX13, DCBLD2, PGPEP1, LYPLA1, SLC6A18, TEF, NUDT7, CROT, PDIA4, OGN, CANX, RNF166, RAB11A, SLC39A12, NUBPL, VEZT, ADA, ARHGEF6, NOL8, BAZ1B, SRPK1, SOX2, SUGCT, UGDH, MEGF11, BEGAIN, SEZ6L, ROCK2, EXOC6B, ATXN1L, SRSF11, CHMP5, TRIM37, NVL, KCNC1, NELFCD, RPS26, LAMTOR3, ANKS3, SRPK2, CCR2, IL4, FKBP8, KLHL2, PEX11G, MEOX2, CRELD2, TMEM131, CCN3, USP13, JAG1, MDGA1, ZC3H13, BEND5, ST8SIA6, NAV2, LARGE1, LZTFL1, GDPD1, SULF1, CTSD, TCFL5, CMSS1, NKX3-2, ANKRD29, LMAN2, MARCHF11, PHF12, ARID3A, KLB, MFN1, KXD1, TUT4, TNNI3K, RAD21, SPRY4, NFRKB, SLC4A1AP, FUT9, TMEM106B, PATL2, ATRN, SLC4A4, VIPR2, PKNOX2, OIT3, TBC1D14, RIOK3, AIF1L, SERGEF, TSNARE1, MCM10, CHCHD1, NENF, TXLNA, SEC62, SESTD1, RIMS2, BBOX1, COL6A3, RORC, FAF1, PSMG3, CDH9, IFI30, CDC123, CABLES1, MYH15, KPTN, TMEM59L, LRIG1, CACNG2, RASA2, PLCB1, ZFPM1, WARS2, SUPT7L, C7orf25, GSKIP, HDGFL2, PXYLP1, PARG, CD36, SLC7A11, HNF4A, KLHL32, YBX3, DRC4, ZRANB3, APOA4, COL9A3, SVIL, CFI, LIG3, CAMK2G, CYP2C18, MAP3K8, RCOR1, SOX5, ANKRD66, PDZD11, ICA1, GREM1, SLC30A8, NUAK1, SUPT6H, CCDC102B, SP4, EMX1, TMEM39B, IKZF4, KATNBL1, ZNF831, TUBA1A, AQR, STK11, G2E3, C5orf22, PTN, CPPED1, ZEB2, DENND5B, ASCL1, CD81, UCN3, PCDHAC1, SDR16C5, NPFFR2, BRAF, HBP1, VPS11, SYNPO2L, IL1RAPL1, CAPN8, PALM, SFXN5, NFIA, NMBR, SEMA4C, TMCC1, DNAJB6, PPP2R5C, BEND7, LAMA4, SLC35E1, MAPKBP1, GATAD2B, TRIM24, ERAL1, MC4R, SEC24D, DACH2, ANK3, CEP128, FGF4, VIM, SCO2, PTPRJ, ATG2B, SCAPER, GID8, KCNH7, CRY1, TYW3, DGKI, EBF3, TMC2, ARFGEF2, ABTB3, SLC7A6OS, MYO9B, YIPF4, METTL13, INPPL1, RPS20, PLPPR3, EXOC3L4, ANKH, ARHGAP26, WNT16, NEDD1, RAX2, ENPP3, B3GNT7, EIF2AK4, SLC6A5, DNAJB14, DENND2B, ANKRD39, KRTAP10-4, VIP, LPCAT1, HDAC4, TSLIG3A, DIAPH3, IL2RA, RAB3A, SGCD, CDH8, ADD1, NCKAP5, ALB, PSMA1, NPBWR1, PHOSPHO1, FLOT1, ID2, LMF2, PARPBP, PMEL, SLC13A3, SUSD4, ARHGEF17, AP3B2, PRDM11, TWIST2, IQCC, RIPPLY2, SLC1A7, LRP1, MAT2B, IL11, PABPN1L, TMEM178B, SEZ6, DCLRE1C, TMCC3, TERF2IP, TSHR, DIAPH2, SLC24A4, GPR139, PPP2R2B, SNRPD1, SEC61A2, ADAMTS2, FMN1, DHH, RAB28, ZNF385B, HECTD1, STXBP6, DHTKD1, ADGRL3, CARMIL3, ANKRD10, SMPD3, DDX3X, PDXDC1, EYA2, VAMP7, HNF4G, RAB38, TEAD3, SH3PXD2A, KIDINS220, ZPR1, FRRS1, PHF20, AGMO, NDUFB2, UQCR10, ELAVL1, GNAS, SACK1B, NUCB2, AFG1L, TACR2, FGFR3, SCARB2, ZC2HC1B, PPP1R3E, FLOT2, KTN1, KCNB2, CBFA2T3, EFCAB7, GDAP1L1, CDK2, MYO9A, PIPOX, CDH19, HAUS8, AK7, SMIM7, UTP23, ANO3, TBX5, FGF14, LRRK1, WWP2, SACK1H, LRFN2, SPRYD3, DR1, DHX8, WASHC5, SMKR1, CNGA2, IFT38, H2AX, KIF3B, AKAP6, SAMD7, DPAGT1, RRP9, SLC9A9, EIF3M, CFAP96, RELCH, PFN2, C2CD2L, AP1G1, MYLIP, DPYD, LARP6, CHST11, COL13A1, DEDD, LRP1B, UNC5C, RTTN, PRSS35, PAX3, CYB5R4, FKBP5, ARPC4, RBMXL1, PUDP, ZSWIM8, GLB1, MAP3K5, MOB3C, PTPRA, NRK, EMC7, ME1, SVOPL, LETMD1, DIP2B, METAP1, SLC35F4, ZMIZ1, AFF3, ADGRB3, ADK, TMEFF2, NKAIN3, GPR141, POLR3B, ANKRD11, DYNC2I1, GABBR2, XK, CETN2, GPR85, INVS, C2CD4C, REPS2, BCO2, BASP1, NFX1, ASB7, TSPAN15, THOC5, ZC3H7B, UGT1A1, TRPS1, ISOC2, UBR1, KLF10, PLA2G12A, MYH9, RIMS4, UBE2H, BMPR1B, RHOBTB1, PRADC1, PRLH, SLC10A2, CBLB, GSPT2, LSM14B, KLF2, TIMM50, TBC1D1, CAPN1, ITIH2, MEF2A, POLR3F, C12orf75, DDC, ABCC8, H2AZ1, KCNK9, HDAC1, ASB1, TRH, APLP2, RBSN, SETD3, ANKS6, HPS3, GNPDA1, LRRC40, NCAPH2, FERMT1, CCSER2, KATNB1, NOCT, GC, LRRC3B, USH1C, ATF1, BDH2, CMPK1, NRF1, SLC6A19, DYNLT3, POLRMT, FXR1, ZNF512B, PTPRG, PAH, C2CD5, PTPRS, ZNF236, LLPH, NHP2, AKT3, UBXN6, PRDM10, CDH15, RASIP1, SUV39H2, PRKAR1B, TM2D3, STAM2, NXPH1, S100A10, CCDC71, STYK1, LMX1B, ACTC1, ISYNA1, SPTY2D1, NTAQ1, ALG6, MYOM2, TIPE3, USP6NL, PPP3CB, LEAP2, FKBP7, NKX6-3, SLC25A40, MEIG1, NSL1, EDA2R, TADA3, NFYB, CHD7, TRHR, ASIP, MIPOL1, ITIH5, GRIA3, RPS3A, SLC18A1, ARR3, GOLGA7, TRPM8, PFKFB3, FNBP1L, GBF1, TCP11X2, BLTP2, SOCS2, NPC1, DAGLA, ELF2, HYI, ESYT1, COX18, RASGRP3, TBL1XR1, R3HDM4, TAT, GUCY1A1, IGDCC3, NIT1, RNF2, ERBB3, KANSL3, PRKCB, RPL8, GPX4, PRELID3B, ATP10A, SPIC, LRRN4, NSMCE2, TNNI2, SLC25A21, HACD3, STS, ALDH1L2, KLHDC8B, MBD5, TMEM243, ORC6, MAST3, ATP5F1C, DMTF1, ZHX1, VPS35, VPS53, GPAT4, RIC8B, WFS1, CDK1
Column: 12864_2025_11927_MOESM3_ESM.xlsx-Table_S3-Unnamed_3

Paper: PMC12376436
